Paper: PMC9598631
Source: Rummagene, which extracts columns of genes from supplementary tables. Genes are given as human symbols even where the study used another organism, and not in the table's order.

Column: bioengineering-09-00498.nxml--Unnamed_1
Genes (9): S100B UCHL1 BDNF S100A8 VEGFA GFAP ENO2 MMP9 MBP
